Paper: PMC5099979
Source: Rummagene, which extracts columns of genes from supplementary tables. Genes are given as human symbols even where the study used another organism, and not in the table's order.

Column: pr6b00437.nxml--Name
Caption: conclusive proteins. We detected 13 of the synthetic peptides, corresponding to 8 missing proteins (**Table 7**)  Results of the Mascot Search of the Heavy Peptide Sample Using the neXtProt DatabaseaUNCXDNAH3ATAD3CHNRNPCL2NPIPB15KIF4BTEPPMEIS3P2
Genes (7): ATAD3C, DNAH3, HNRNPCL2, KIF4B, NPIPB15, SPMIP8, UNCX

Column: pr6b00437_si_002.xlsx-Sup_Inf_3-Unnamed_1
Caption: pr6b00437_si_002.xlsx
Genes (54): ACTL10, ANKEF1, ATAD3C, BOD1L2, C6orf163, CATSPERB, CCDC63, CFAP107, CFAP126, CIMIP1, CIMIP2C, CLXN, CMTM1, CNGA2, DCDC2C, DNAH12, DNAH3, DNAH6, EIF5AL1, ENKUR, ENO4, FABP12, H2AB1, HNRNPCL2, IQCF3, IQCK, IZUMO2, IZUMO3, KIF4B, LRRC37A3, NPIPB15, PAPOLB, PATE3, PIERCE2, PLCZ1, RIIAD1, SPAG11A, SPAG11B, SPATA31D1, SPATA31F3, SPEM1, SPMAP1, SPMIP10, SPMIP5, SPMIP7, SPMIP8, TBL1Y, TEKTL1, TEX26, UNCX, WBP2NL, WFDC8, ZMYND12, ZNF730

Column: pr6b00437_si_003.xlsx-Supp_Inf_4-Unnamed_1
Caption: pr6b00437_si_003.xlsx
Genes (106): ACCSL, ACTL10, ANKEF1, ANKRD18A, ANKRD30B, ARSJ, ATAD3C, BOD1L2, C19orf18, C2orf80, C4orf36, C6orf163, CATSPERB, CCDC166, CCDC175, CCDC198, CCDC38, CCDC63, CDRT15L2, CFAP107, CFAP126, CFAP47, CFAP68, CFAP90, CIMIP1, CIMIP2C, CLXN, CNGA2, CPXCR1, CXXC4, DCDC2C, DCLK3, DEMA1, DNAH1, DNAH12, DNAH3, DNAH6, DNHD1, DRC1, DRC11L, EBLN2, EFCAB10, EIF5AL1, ENKUR, ENO4, FABP12, FAM24A, FRMPD3, GBX2, H2AB1, HNRNPCL2, IQCF3, IQCK, IZUMO2, IZUMO3, KIF4B, LRRC37A3, LRTM3, MAGEB17, MBD3L1, MS4A10, NPIPB15, OR2K2, OR4A15, OR4D2, OR51F2, OR5K2, PAPOLB, PATE3, PIERCE2, PLCZ1, RIIAD1, RNASE13, SCAND3, SIM1, SPAG11A, SPAG11B, SPATA31D1, SPATA31E1, SPATA31F3, SPATA31H1, SPEM1, SPMAP1, SPMIP10, SPMIP5, SPMIP7, SPMIP8, TBL1Y, TEKTIP1, TEKTL1, TEX26, TMEM210, TMEM270, UNCX, WBP2NL, WDR64, WFDC8, ZMYND12, ZNF280A, ZNF345, ZNF391, ZNF510, ZNF560, ZNF585B, ZNF726, ZNF730

Column: pr6b00437_si_001.xlsx-nextProtXChr_Missing_nProteotyp-Unnamed_2
Caption: pr6b00437_si_001.xlsx
Genes (2267): A4GNT, AADACL2, AADACL3, AADACL4, ABCA10, ABHD12B, ABHD16B, ABHD8, ABRA, ACCSL, ACER1, ACOXL, ACSM4, ACSM6, ACTL10, ACTR3C, ACTRT1, ADAM20, ADAMTS17, ADAMTS6, ADGB, ADGRD2, ADGRF3, ADGRG4, ADIG, ADM2, ADM5, ADORA2B, ADORA3, ADRA1D, ADRA2C, ADRB3, AGAP4, AGAP5, AGAP6, AGBL3, AGBL4, AKNAD1, AKR7L, ALDH3B2, ALG10, ALG1L2, ALLC, AMBN, AMELY, AMIGO3, ANGPTL5, ANKAR, ANKDD1A, ANKDD1B, ANKEF1, ANKK1, ANKMY1, ANKRD18A, ANKRD20A1, ANKRD30B, ANKRD30BL, ANKRD33, ANKRD34B, ANKRD34C, ANKRD36, ANKRD42, ANKRD53, ANKRD55, ANKRD60, ANKRD61, ANKRD62, ANKRD66, ANKUB1, ANO4, ANTXRL, ANXA2R, APCDD1L, APELA, APLN, APOBEC4, APOL4, APOL5, APOLD1, AQP10, AQP12A, AQP6, ARC, ARGFX, ARHGAP11B, ARHGAP40, ARHGAP42, ARHGEF33, ARID3C, ARL13A, ARL14EPL, ARL5C, ARL9, ARMC2, ARMH1, ARMH2, ARMS2, ARRDC2, ARSH, ARSJ, ART1, ART5, ASAH2B, ASB14, ASB15, ASB17, ASB18, ASB4, ASB5, ASCL3, ASCL5, ATAD3C, ATOH1, ATOH8, ATP5MC2, ATP5MC3, ATP6V0E1, ATP6V0E2, AXDND1, B3GALT1, B3GALT2, BAGE, BAGE3, BAGE4, BAGE5, BARHL1, BBOF1, BCL6B, BEAN1, BEND4, BEND6, BEST3, BEST4, BHLHE22, BHLHE23, BHLHE40, BIVM, BMP8A, BOD1L2, BPIFB3, BPIFB4, BRD10, BSX, BTBD16, BTBD18, BTBD8, BTG4, BTNL2, C10orf105, C10orf120, C10orf53, C10orf67, C10orf90, C11orf16, C11orf21, C11orf42, C11orf71, C11orf86, C11orf91, C12orf42, C12orf56, C12orf71, C12orf76, C14orf132, C14orf180, C15orf62, C16orf46, C16orf78, C16orf90, C16orf95, C17orf107, C17orf78, C18orf54, C19orf18, C19orf81, C19orf84, C1orf115, C1orf141, C1orf146, C1orf167, C1orf185, C1orf54, C20orf141, C20orf173, C20orf202, C20orf203, C20orf96, C21orf140, C21orf58, C22orf15, C22orf42, C2CD4A, C2orf66, C2orf78, C2orf80, C2orf81, C3orf22, C3orf49, C4orf17, C4orf36, C4orf50, C4orf51, C5orf47, C5orf52, C5orf58, C6orf118, C6orf163, C6orf52, C7orf33, C7orf57, C8orf34, C8orf89, C9orf153, C9orf50, C9orf57, CABCOCO1, CACNG6, CALHM3, CALML6, CALN1, CAMK2N2, CAPS2, CAPSL, CASP12, CASTOR2, CATSPERB, CATSPERE, CATSPERH, CATSPERQ, CATSPERZ, CBLL2, CBY3, CC2D2B, CCDC154, CCDC159, CCDC160, CCDC166, CCDC169, CCDC171, CCDC175, CCDC178, CCDC179, CCDC181, CCDC182, CCDC190, CCDC198, CCDC27, CCDC3, CCDC30, CCDC38, CCDC63, CCDC7, CCDC74B, CCDC81, CCDC83, CCDC89, CCNI2, CCNJ, CCNJL, CCNP, CCT8L2, CD200R1L, CDADC1, CDCP2, CDH26, CDHR4, CDKL4, CDRT15L2, CDRT4, CEACAM18, CEACAM20, CEACAM21, CEMP1, CEP290, CEP295NL, CES4A, CFAP107, CFAP119, CFAP126, CFAP144, CFAP157, CFAP20DC, CFAP276, CFAP299, CFAP43, CFAP46, CFAP47, CFAP54, CFAP61, CFAP68, CFAP69, CFAP73, CFAP90, CFAP96, CFAP97D1, CFAP99, CFC1B, CGB1, CGB2, CHRFAM7A, CHRM4, CHRM5, CHRNA6, CHRNB3, CIBAR2, CIMAP1C, CIMAP2, CIMIP1, CIMIP2B, CIMIP2C, CIMIP6, CIMIP7, CIROZ, CLBA1, CLDN17, CLDN20, CLDN22, CLDN34, CLDND2, CLEC10A, CLEC18B, CLEC18C, CLEC19A, CLEC4F, CLEC6A, CLPSL1, CLRN2, CLXN, CMTM1, CMTM2, CNBD1, CNBD2, CNGA2, CNTD1, CNTNAP3B, CORT, COX7B2, COX8C, CPA5, CPSF4L, CPXCR1, CRIP3, CRYGN, CSAG1, CSAG3, CSHL1, CSKMT, CSRNP3, CST9, CSTL1, CT45A1, CT45A2, CT45A5, CT45A6, CT45A7, CT45A8, CT45A9, CTAGE1, CTAGE15, CTAGE4, CTAGE6, CTAGE8, CTAGE9, CTRB1, CTXN2, CTXN3, CXCR6, CXXC4, CXorf58, CXorf65, CYB561D1, CYB5D1, CYB5R5, CYP26C1, CYYR1, DACH2, DACT2, DAND5, DBX1, DBX2, DCAF8L1, DCDC1, DCDC2C, DCLK3, DCST1, DCST2, DDTL, DEFB104A, DEFB104B, DEFB105A, DEFB105B, DEFB107A, DEFB107B, DEFB108B, DEFB109B, DEFB110, DEFB112, DEFB113, DEFB115, DEFB116, DEFB118, DEFB124, DEFB125, DEFB126, DEFB128, DEFB130A, DEFB134, DEFB135, DEFB136, DEMA1, DEPDC4, DGAT2L6, DHRS12, DLEU7, DMRT2, DMRTA2, DMRTC1, DNAH1, DNAH12, DNAH3, DNAH6, DNAI3, DNAI4, DNAJB7, DNAJC5G, DNASE2B, DNHD1, DORIP1, DPPA3, DPPA5, DPRX, DRC1, DRC10, DRC11L, DRC5, DRC8, DRGX, DTHD1, DUX1, DUXA, DYRK3, DYTN, EBF2, EBF4, EBLN1, EBLN2, ECT2L, EFCAB10, EFCAB11, EFCAB13, EFCAB3, EFCAB8, EFCAB9, EFHB, EGFL6, EGR3, EGR4, EIF4E1B, EIF5AL1, ENHO, ENKUR, ENO4, ENTREP2, EPCIP, ERAS, ERICH4, ERICH6, ERLN, ERVV-1, ERVV-2, ETV2, ETV3L, EVI2A, EVPLL, EVX1, EVX2, FABP12, FADS6, FAM110D, FAM131A, FAM149A, FAM163A, FAM163B, FAM170B, FAM178B, FAM181A, FAM181B, FAM186A, FAM186B, FAM187A, FAM187B, FAM194C, FAM216B, FAM217A, FAM220A, FAM221B, FAM222A, FAM227B, FAM228B, FAM229A, FAM229B, FAM24A, FAM24B, FAM25A, FAM25C, FAM25G, FAM43A, FAM47A, FAM47B, FAM47E, FAM78B, FAM86B1, FANCD2OS, FAXDC2, FBXL13, FBXO16, FBXO36, FBXO39, FBXO47, FBXO48, FBXO8, FBXW10, FBXW10B, FBXW12, FER1L5, FEZF2, FGF11, FIMP1, FNDC7, FNDC9, FOXB2, FOXD1, FOXD4, FOXD4L1, FOXD4L3, FOXD4L4, FOXD4L5, FOXI2, FOXI3, FOXL2NB, FOXN1, FOXN4, FPR3, FREM3, FREY1, FRG2, FRG2B, FRG2C, FRMPD3, FSCB, FTCDNL1, FTHL17, FUT5, FXYD4, GAB4, GABRA6, GABRE, GABRG1, GABRG3, GABRR2, GABRR3, GAGE10, GAGE12F, GAGE12G, GAGE12J, GAGE13, GAGE2B, GAGE2E, GAGE7, GALNTL5, GALNTL6, GALP, GARIN1A, GARIN1B, GARIN2, GARIN5A, GAS2L2, GBGT1, GBX2, GCM1, GCNT2, GCNT7, GFRAL, GGTLC1, GGTLC2, GJA9, GJB7, GJD4, GJE1, GLIPR1L2, GLP2R, GLRA2, GLRA3, GLT6D1, GML, GMNC, GNRH2, GOLGA6A, GOLGA6L1, GOLGA6L22, GOLGA6L9, GOLGA8A, GOLGA8B, GOLGA8H, GOLGA8J, GOLGA8K, GOLGA8M, GOLGA8N, GOLGA8R, GOT1L1, GPBAR1, GPR135, GPR137B, GPR137C, GPR139, GPR141, GPR142, GPR146, GPR148, GPR149, GPR150, GPR151, GPR152, GPR153, GPR156, GPR160, GPR162, GPR173, GPR18, GPR19, GPR21, GPR22, GPR27, GPR32, GPR33, GPR34, GPR35, GPR4, GPR45, GPR52, GPR61, GPR62, GPR63, GPR85, GPR87, GPR88, GPX6, GRAPL, GRID2IP, GRIFIN, GRIK4, GRIK5, GRIN3B, GRM8, GRXCR2, GSC2, GSX1, GSX2, GYPE, H1-8, H2AB1, HAND1, HAS3, HCN3, HCRTR1, HEATR4, HEATR9, HELT, HES2, HES3, HES4, HES6, HHLA1, HIGD1C, HLF, HMSD, HMX2, HNRNPCL2, HNRNPCL3, HNRNPCL4, HOATZ, HOXA6, HOXB3, HOXC5, HOXD1, HRCT1, HRH2, HS3ST4, HSBP1L1, HSD11B1L, HTR1F, HTR5A, IER5L, IFIT1B, IFNE, IFNL2, IFNL4, IGFL2, IGFL4, IGIP, IGSF22, IGSF23, IGSF5, IL17REL, IL36B, IL9, INAFM2, INKA2, INS-IGF2, INSL6, INSYN1, IQCF1, IQCF3, IQCF5, IQCH, IQCJ, IQCK, IRX6, ISX, ITPRID1, IZUMO2, IZUMO3, JHY, JPH3, KBTBD12, KCNA7, KCNAB3, KCNH4, KCNH8, KCNJ16, KCNK12, KCNK13, KCNK17, KCNK7, KCNN1, KHDC3L, KIAA2012, KIF25, KIF4B, KIR2DL5A, KIR2DL5B, KIR2DS1, KIR2DS3, KIR2DS5, KIR3DL3, KIR3DS1, KLF14, KLF7, KLHDC1, KLHDC8A, KLHL1, KLHL17, KLHL28, KLHL30, KLHL32, KLHL33, KLHL34, KLRC3, KLRC4, KNCN, KRABD1, KRABD4, KRABD5, KRTAP1-4, KRTAP10-2, KRTAP10-3, KRTAP10-6, KRTAP15-1, KRTAP19-1, KRTAP19-2, KRTAP19-3, KRTAP19-4, KRTAP19-6, KRTAP19-8, KRTAP2-1, KRTAP2-2, KRTAP2-4, KRTAP20-1, KRTAP20-3, KRTAP20-4, KRTAP21-1, KRTAP21-3, KRTAP22-1, KRTAP22-2, KRTAP25-1, KRTAP27-1, KRTAP29-1, KRTAP5-1, KRTAP5-10, KRTAP5-11, KRTAP5-2, KRTAP5-3, KRTAP5-4, KRTAP5-5, KRTAP5-7, KRTAP5-8, KRTAP6-2, KRTAP6-3, KRTAP9-8, LAMB4, LBX2, LCE1A, LCE1C, LCE1D, LCE1E, LCE1F, LCE2B, LCE3A, LCE3B, LCE3D, LCE5A, LCE6A, LCN12, LCN8, LCN9, LCNL1, LEKR1, LEMD1, LENEP, LEUTX, LGALS16, LHFPL1, LHFPL7, LHX1, LHX5, LILRA1, LIMS3, LINGO4, LIPJ, LIPK, LIPM, LIPN, LIX1, LKAAEAR1, LMAN1L, LMNTD1, LMNTD2, LPAR5, LRCOL1, LRGUK, LRRC10B, LRRC18, LRRC2, LRRC24, LRRC27, LRRC30, LRRC37A, LRRC37A3, LRRC3B, LRRC3C, LRRC43, LRRC49, LRRC53, LRRC56, LRRC61, LRRC63, LRRC66, LRRC70, LRRC72, LRRC74A, LRRC74B, LRRC75B, LRRC9, LRRD1, LRRIQ1, LRRIQ4, LRTM3, LRTOMT, LTB4R2, LYG1, LYLDT1, LYSET, LYZL1, MAGEB16, MAGEB17, MAGEB5, MAGEE2, MAJIN, MALRD1, MAMSTR, MANSC4, MAP1LC3B2, MAP3K19, MARCHF11, MARCHF3, MARCHF4, MAS1L, MATCAP1, MATCAP2, MBD3L1, MBD3L2, MCCD1, MCF2L2, MDH1B, MEI1, MEI4, MEIG1, MEIKIN, MEIOSIN, MEIS3, METTL24, MFSD6L, MGAT4C, MGAT4D, MINAR1, MINAR2, MINDY4B, MKRN2OS, MLNR, MMD, MMEL1, MMP21, MMP26, MOGAT1, MOK, MORN1, MORN5, MOSMO, MOV10L1, MPPED1, MRGPRD, MRGPRE, MRGPRG, MRGPRX3, MRGPRX4, MRLN, MRO, MROH2A, MROH5, MROH9, MS4A10, MS4A13, MS4A14, MS4A15, MS4A18, MS4A2, MS4A4E, MS4A5, MS4A6E, MS4A7, MS4A8, MSANTD1, MSGN1, MT1B, MT1HL1, MUC3B, MYADML2, MYEOV, MYF5, MYL5, MYMK, MYO16, MYO18A, MYO1H, MYRFL, MYT1L, NALF2, NAT16, NBPF1, NBPF10, NBPF11, NBPF12, NBPF14, NBPF15, NBPF3, NBPF4, NBPF6, NBPF9, NCBP2L, NCMAP, NDST3, NEBL, NEK5, NEURL2, NEURL3, NEUROD4, NEUROG2, NHLH1, NHLRC4, NICN1, NIPAL1, NKAIN3, NKAIN4, NKAPL, NKPD1, NKX1-1, NKX2-8, NKX3-2, NKX6-2, NKX6-3, NLGN4Y, NLRP2B, NLRP6, NLRP8, NLRP9, NMS, NMUR1, NNAT, NOMO3, NOTO, NOXRED1, NPAS1, NPFF, NPFFR1, NPIPA1, NPIPA2, NPIPA3, NPIPA5, NPIPA8, NPIPB11, NPIPB15, NPIPB3, NPIPB4, NPIPB5, NPIPB6, NPIPB7, NPIPB8, NPIPB9, NPS, NPY4R, NPY5R, NRARP, NSUN7, NT5DC4, NTN5, NUDT17, NUGGC, NUPR2, NUTM2A, NUTM2B, NUTM2D, NUTM2E, NUTM2F, NUTM2G, NXNL2, NXPE2, NXPH2, OC90, OCEL1, OLIG2, OMP, ONECUT2, ONECUT3, OOEP, OOSP2, OR10A2, OR10A3, OR10A4, OR10A5, OR10A6, OR10A7, OR10AC1, OR10AD1, OR10AG1, OR10C1, OR10G2, OR10G3, OR10G4, OR10G6, OR10G7, OR10G8, OR10G9, OR10H1, OR10H2, OR10H3, OR10H4, OR10H5, OR10J1, OR10J4, OR10J5, OR10K1, OR10K2, OR10P1, OR10Q1, OR10R2, OR10S1, OR10T2, OR10V1, OR10W1, OR10X1, OR10Z1, OR11A1, OR11G2, OR11H1, OR11H12, OR11H2, OR11H4, OR11H6, OR11H7, OR11L1, OR12D2, OR12D3, OR13A1, OR13C2, OR13C3, OR13C4, OR13C5, OR13C8, OR13C9, OR13D1, OR13F1, OR13G1, OR13H1, OR13J1, OR14A16, OR14A2, OR14C36, OR14I1, OR14J1, OR14K1, OR1A1, OR1A2, OR1B1, OR1C1, OR1D4, OR1D5, OR1E1, OR1E2, OR1F1, OR1G1, OR1I1, OR1J1, OR1J2, OR1J4, OR1K1, OR1L1, OR1L3, OR1L4, OR1L6, OR1L8, OR1M1, OR1N1, OR1N2, OR1Q1, OR1S1, OR1S2, OR2A1, OR2A12, OR2A14, OR2A2, OR2A25, OR2A4, OR2A42, OR2A5, OR2A7, OR2AE1, OR2AG2, OR2AJ1, OR2AK2, OR2AP1, OR2AT4, OR2B11, OR2B2, OR2B3, OR2B6, OR2C1, OR2C3, OR2D2, OR2D3, OR2F1, OR2F2, OR2G2, OR2G3, OR2G6, OR2H1, OR2H2, OR2J1, OR2J2, OR2J3, OR2K2, OR2L13, OR2L2, OR2L3, OR2L5, OR2L8, OR2M2, OR2M3, OR2M4, OR2M5, OR2M7, OR2S2, OR2T1, OR2T10, OR2T11, OR2T12, OR2T2, OR2T27, OR2T29, OR2T3, OR2T33, OR2T34, OR2T35, OR2T4, OR2T5, OR2T6, OR2T7, OR2T8, OR2V1, OR2V2, OR2W1, OR2W3, OR2Y1, OR2Z1, OR3A1, OR3A2, OR3A3, OR4A15, OR4A16, OR4A47, OR4A5, OR4B1, OR4C11, OR4C12, OR4C13, OR4C15, OR4C16, OR4C3, OR4C45, OR4C46, OR4C5, OR4C6, OR4D1, OR4D10, OR4D11, OR4D2, OR4D5, OR4D6, OR4D9, OR4E1, OR4E2, OR4F15, OR4F16, OR4F17, OR4F21, OR4F29, OR4F3, OR4F5, OR4F6, OR4K1, OR4K13, OR4K14, OR4K15, OR4K17, OR4K2, OR4K3, OR4K5, OR4L1, OR4M1, OR4M2, OR4N2, OR4N4, OR4N5, OR4P4, OR4Q2, OR4Q3, OR4S1, OR4S2, OR4X1, OR4X2, OR51A2, OR51A4, OR51A7, OR51B2, OR51B4, OR51B5, OR51B6, OR51D1, OR51E1, OR51F1, OR51F2, OR51G1, OR51G2, OR51I1, OR51I2, OR51L1, OR51M1, OR51Q1, OR51S1, OR51T1, OR51V1, OR52A1, OR52A5, OR52B2, OR52B4, OR52B6, OR52D1, OR52E1, OR52E2, OR52E4, OR52E5, OR52E6, OR52E8, OR52H1, OR52I1, OR52I2, OR52J3, OR52K1, OR52K2, OR52L1, OR52M1, OR52N1, OR52N2, OR52N4, OR52N5, OR52R1, OR52W1, OR56A1, OR56A3, OR56A4, OR56A5, OR56B1, OR56B4, OR5A1, OR5AC2, OR5AK2, OR5AL1, OR5AN1, OR5AP2, OR5AR1, OR5AS1, OR5AU1, OR5B12, OR5B17, OR5B2, OR5B21, OR5B3, OR5C1, OR5D13, OR5D14, OR5D16, OR5D18, OR5F1, OR5H1, OR5H14, OR5H15, OR5H2, OR5H6, OR5I1, OR5J2, OR5K1, OR5K2, OR5K3, OR5K4, OR5L1, OR5L2, OR5M1, OR5M10, OR5M11, OR5M3, OR5M8, OR5M9, OR5P2, OR5P3, OR5T1, OR5T2, OR5T3, OR5V1, OR5W2, OR6A2, OR6B1, OR6B2, OR6B3, OR6C1, OR6C2, OR6C3, OR6C4, OR6C6, OR6C65, OR6C68, OR6C70, OR6C74, OR6C75, OR6C76, OR6F1, OR6J1, OR6K2, OR6K3, OR6K6, OR6M1, OR6N1, OR6N2, OR6P1, OR6Q1, OR6S1, OR6T1, OR6V1, OR6X1, OR6Y1, OR7A10, OR7A17, OR7A5, OR7C1, OR7C2, OR7D2, OR7D4, OR7E24, OR7G1, OR7G2, OR7G3, OR8A1, OR8B12, OR8B3, OR8B4, OR8B8, OR8D1, OR8D2, OR8D4, OR8G1, OR8G5, OR8H1, OR8H2, OR8H3, OR8I2, OR8J1, OR8J2, OR8J3, OR8K1, OR8K3, OR8K5, OR8S1, OR8U1, OR8U3, OR8U8, OR8U9, OR9A2, OR9A4, OR9G1, OR9G4, OR9G9, OR9I1, OR9K2, OR9Q1, OR9Q2, OSTN, OTOGL, OTOL1, OTOP1, OTOP2, OTOS, OVCH1, OVOL3, OXER1, OXGR1, P2RX3, PABPN1L, PANO1, PANX3, PAPOLB, PAQR6, PARP6, PATE3, PBOV1, PCDH20, PCDHA11, PCDHA13, PCDHA3, PCDHA7, PCDHA8, PCDHB1, PCDHB12, PCDHB6, PCDHB7, PCDHB9, PCDHGA10, PCDHGA12, PCDHGA3, PCDHGA7, PCDHGA8, PCDHGB1, PCDHGB3, PCDHGB4, PCDHGB6, PCNX2, PCSK4, PDZD9, PDZRN4, PGBDF, PGPEP1L, PHTF1, PIERCE2, PIGC, PIGZ, PIWIL3, PKD2L2, PLA2G2C, PLAAT1, PLAC8L1, PLCZ1, PLEKHG7, PLET1, PLGLB1, PLGLB2, PLPPR5, PLSCR5, PNMA6A, PNPLA5, POFUT3, POLR2J3, POM121L12, POMZP3, POPDC3, POTEA, POTEB, POTEB2, POTEB3, POTEC, POTED, POTEG, POTEH, POTEM, POU2AF2, POU2AF3, POU2F3, POU3F3, POU4F1, POU5F2, PP2D1, PPDPFL, PPIAL4A, PPM1N, PPP1R42, PRAC1, PRAMEF1, PRAMEF10, PRAMEF11, PRAMEF12, PRAMEF13, PRAMEF14, PRAMEF17, PRAMEF18, PRAMEF19, PRAMEF2, PRAMEF20, PRAMEF22, PRAMEF25, PRAMEF4, PRAMEF5, PRAMEF6, PRAMEF7, PRAMEF8, PRAMEF9, PRDM13, PRELID2, PRELID3A, PRICKLE4, PRLH, PROCA1, PROX2, PRR20A, PRR20B, PRR20D, PRR20E, PRR23A, PRR23B, PRR23C, PRR23D1, PRR23D2, PRR23E, PRR29, PRR32, PRR33, PRR35, PRR7, PRRG3, PRSS16, PRSS38, PRSS48, PRSS53, PSKH2, PSMB11, PSORS1C1, PSORS1C2, PSPN, PTCH2, PTCHD1, PTGDR, PTGER1, PTGER3, PTTG2, PTX4, PXT1, QRFP, QRFPR, R3HDML, RAB40A, RAD21L1, RAET1L, RASA4B, RASGEF1C, RASL10B, RASSF9, RBMY1B, RBMY1D, RBPJL, RD3L, RERGL, RESP18, RETNLB, RFPL1, RFPL2, RFPL4AL1, RFX8, RGPD1, RGPD2, RGPD3, RGS21, RGSL1, RHOXF1, RHOXF2B, RIIAD1, RIMBP3B, RIPPLY3, RLN1, RNASE10, RNASE11, RNASE12, RNASE13, RNF112, RNF133, RNF148, RNF151, RNF180, RNF186, RNF212, RNF212B, RNF215, RNF222, RNF224, RNF225, RNF44, RPEL1, RPRML, RPS6KL1, RRM2, RSKR, RSPH10B, RSPH10B2, RTL3, RTL4, RTL8C, RTP3, RUMY2, RUMY3, RUMY4, RUNDC3B, S1PR3, SAMD10, SAMD15, SAMD5, SAPCD1, SATL1, SAXO2, SAXO5, SBK2, SCAND3, SCGB1C1, SCGB1C2, SCGB2B2, SCP2D1, SCRT2, SCTR, SCX, SDR42E1, SDR42E2, SEBOX, SERF1A, SERF1B, SERINC4, SERPINB11, SERTAD4, SERTM1, SGCZ, SGPP2, SH2D4B, SH2D6, SH2D7, SHISA9, SHISAL1, SHISAL2A, SHISAL2B, SHLD1, SHOC1, SIAH3, SIGLEC16, SIGLECL1, SIM1, SIRPD, SKIDA1, SLAMF9, SLC10A1, SLC10A5, SLC13A4, SLC15A5, SLC16A11, SLC16A14, SLC16A5, SLC17A2, SLC17A4, SLC18A3, SLC1A7, SLC22A10, SLC22A14, SLC22A15, SLC22A24, SLC22A25, SLC22A31, SLC25A34, SLC25A41, SLC25A43, SLC25A45, SLC25A47, SLC25A52, SLC26A5, SLC28A2, SLC2A7, SLC35A4, SLC35D4, SLC35E2B, SLC35F4, SLC35G3, SLC35G5, SLC35G6, SLC36A3, SLC38A11, SLC44A5, SLC46A2, SLC49A3, SLC4A9, SLC51A, SLC68A1, SLC6A16, SLC6A18, SLC7A13, SLC9B1, SLC9C1, SLC9C2, SLCO1A2, SLCO1C1, SLCO5A1, SLCO6A1, SLFN12L, SLFNL1, SLITRK2, SMCO1, SMCO2, SMIM10, SMIM10L1, SMIM10L2A, SMIM10L2B, SMIM17, SMIM18, SMIM21, SMIM23, SMIM29, SMIM43, SMIM9, SMKR1, SMR3A, SNAI3, SOFU1, SOHLH2, SPACA7, SPAG11A, SPAG11B, SPANXN1, SPANXN2, SPANXN5, SPATA1, SPATA12, SPATA17, SPATA21, SPATA3, SPATA31A1, SPATA31A3, SPATA31A5, SPATA31A6, SPATA31A7, SPATA31C1, SPATA31C2, SPATA31D1, SPATA31E1, SPATA31F3, SPATA31H1, SPATA45, SPATA6L, SPATA9, SPDYE1, SPDYE2B, SPDYE3, SPDYE4, SPDYE6, SPEM1, SPEM2, SPIC, SPIN2B, SPINK13, SPINK14, SPINK8, SPINT4, SPMAP1, SPMAP2L, SPMIP10, SPMIP2, SPMIP3, SPMIP5, SPMIP7, SPMIP8, SPO11, SPRED3, SPRR2B, SPRR2E, SPRR4, SPRY3, SRGAP2B, SSC4D, SSMEM1, SSTR4, SSX4, SSX4B, SSX7, ST7L, ST8SIA2, STEAP1B, STKLD1, STPG2, STPG3, STPG4, STRC, SULT6B1, SUPT20HL1, SVOPL, SWT1, SYCE1L, SYNDIG1L, SYT10, SYT8, TAAR1, TAAR2, TAAR5, TAAR6, TAAR8, TAAR9, TAFA3, TARM1, TAS1R1, TAS1R2, TAS2R19, TAS2R20, TAS2R3, TAS2R30, TAS2R31, TAS2R38, TAS2R39, TAS2R40, TAS2R41, TAS2R42, TAS2R43, TAS2R45, TAS2R46, TAS2R50, TAS2R60, TASL, TBATA, TBC1D26, TBC1D28, TBC1D3B, TBC1D3C, TBC1D3D, TBC1D3E, TBC1D3F, TBC1D3G, TBC1D3H, TBC1D3I, TBC1D3K, TBC1D3L, TBL1Y, TBPL2, TBX10, TCERG1L, TCF15, TCF24, TCP11X1, TCP11X2, TDRD10, TDRD15, TECTB, TEDDM1, TEKTIP1, TEKTL1, TERB1, TERB2, TEX13B, TEX15, TEX19, TEX22, TEX26, TEX261, TEX28, TEX29, TEX46, TEX47, TEX55, TFAP2E, TGFBR3L, TGM7, TIGD3, TIGD6, TLCD5, TLDC2, TLE6, TM4SF19, TM4SF20, TMC2, TMC3, TMEM114, TMEM116, TMEM121, TMEM145, TMEM14B, TMEM150B, TMEM156, TMEM158, TMEM169, TMEM170B, TMEM178A, TMEM179, TMEM187, TMEM191B, TMEM191C, TMEM196, TMEM202, TMEM210, TMEM212, TMEM213, TMEM217, TMEM225, TMEM229B, TMEM232, TMEM235, TMEM236, TMEM244, TMEM253, TMEM255A, TMEM255B, TMEM265, TMEM266, TMEM270, TMEM273, TMEM37, TMEM42, TMEM52, TMEM52B, TMEM61, TMEM69, TMEM71, TMEM80, TMEM81, TMEM86A, TMEM91, TMEM92, TMEM95, TMIGD1, TMPRSS11F, TMPRSS13, TMPRSS7, TOMM20L, TOP6BL, TOPAZ1, TP53AIP1, TP53TG3, TP53TG3B, TP53TG3C, TPRX1, TPSG1, TREML4, TRIM43B, TRIM49, TRIM49B, TRIM49C, TRIM51, TRIM60, TRIM61, TRIM64, TRIM66, TRIM73, TRIM77, TRMT10B, TRMT9B, TRPC5OS, TRPM5, TSGA13, TSNAXIP1, TSPAN11, TSPEAR, TSPO2, TSPY10, TSPY2, TSPY3, TSPY4, TSPY8, TSTD3P, TTC16, TTC24, TTC29, TTC34, TTC6, TTLL8, TTLL9, TULP2, TVP23A, TXNRD3, TYW1B, UBAP1L, UBQLNL, UBTFL1, UGT1A5, UMODL1, UNC79, UNCX, USP17L1, USP17L10, USP17L11, USP17L12, USP17L13, USP17L15, USP17L17, USP17L18, USP17L19, USP17L20, USP17L21, USP17L22, USP17L3, USP17L4, USP17L5, USP17L8, USP29, USP50, USP51, UTS2B, VCF2, VCX, VCX2, VCX3A, VCX3B, VGLL3, VN1R1, VN1R2, VN1R3, VN1R4, VN1R5, VWA3A, VWA3B, WBP2NL, WDR38, WDR49, WDR64, WDR86, WDR88, WDR93, WDR97, WEE2, WFDC10A, WFDC10B, WFDC11, WFDC12, WFDC3, WFDC6, WFDC8, WNT8A, WNT8B, WNT9A, XAGE5, XG, XKR3, XKR9, XKRX, XRRA1, YIPF7, YPEL1, YPEL3, YPEL4, ZAN, ZAR1, ZAR1L, ZBBX, ZBED11, ZBTB8B, ZC2HC1B, ZC3H12B, ZCCHC18, ZDHHC1, ZDHHC11, ZDHHC11B, ZDHHC15, ZDHHC16, ZDHHC19, ZFAND2A, ZFAND4, ZFHX3, ZFP41, ZFP69, ZHX1-C8orf76, ZIK1, ZIM2, ZIM3, ZMAT1, ZMYND12, ZNF112, ZNF132, ZNF135, ZNF140, ZNF154, ZNF157, ZNF17, ZNF181, ZNF182, ZNF19, ZNF208, ZNF211, ZNF214, ZNF215, ZNF221, ZNF222, ZNF229, ZNF23, ZNF233, ZNF234, ZNF236, ZNF248, ZNF25, ZNF253, ZNF254, ZNF257, ZNF280A, ZNF283, ZNF284, ZNF285, ZNF287, ZNF30, ZNF304, ZNF311, ZNF333, ZNF334, ZNF345, ZNF354B, ZNF354C, ZNF365, ZNF382, ZNF383, ZNF391, ZNF416, ZNF429, ZNF43, ZNF44, ZNF441, ZNF442, ZNF443, ZNF454, ZNF461, ZNF470, ZNF471, ZNF491, ZNF492, ZNF493, ZNF500, ZNF506, ZNF510, ZNF514, ZNF517, ZNF519, ZNF525, ZNF527, ZNF528, ZNF530, ZNF534, ZNF546, ZNF547, ZNF548, ZNF554, ZNF558, ZNF560, ZNF563, ZNF568, ZNF571, ZNF573, ZNF577, ZNF578, ZNF582, ZNF583, ZNF584, ZNF585A, ZNF585B, ZNF594, ZNF595, ZNF596, ZNF605, ZNF611, ZNF613, ZNF615, ZNF619, ZNF621, ZNF626, ZNF648, ZNF658, ZNF665, ZNF674, ZNF676, ZNF677, ZNF680, ZNF681, ZNF682, ZNF683, ZNF684, ZNF70, ZNF700, ZNF705A, ZNF705D, ZNF705G, ZNF713, ZNF714, ZNF716, ZNF717, ZNF718, ZNF721, ZNF726, ZNF728, ZNF730, ZNF732, ZNF736, ZNF737, ZNF75A, ZNF75D, ZNF763, ZNF77, ZNF780A, ZNF780B, ZNF782, ZNF786, ZNF789, ZNF790, ZNF793, ZNF799, ZNF80, ZNF804B, ZNF829, ZNF83, ZNF835, ZNF837, ZNF860, ZNF875, ZNF878, ZNF879, ZNF880, ZNF883, ZNF891, ZNF98, ZNF99, ZNG1E, ZP1, ZPLD1, ZSCAN23, ZSCAN4, ZSCAN5B, ZSWIM1, ZSWIM4, ZSWIM5, ZXDB
